Source: Rummagene, which extracts columns of genes from supplementary tables. Genes are given as human symbols even where the study used another organism, and not in the table's order.

Genes (5): NPHS2, SMARCAL1, DGKE, NPHS1, NPHP1
Column: fped-08-00165.nxml--Gene
Caption: and molecular characteristics of these six children were presented as follows and summarized in **Table 1**  General information of six patientsSMARCAL1DGKENPHP1NPHS2NPHS1

Paper: PMC7180205
